Paper: PMC8693183 (part 3 of 3)
Source: Rummagene, which extracts columns of genes from supplementary tables. Genes are given as human symbols even where the study used another organism, and not in the table's order.

Column: Table_1.xlsx-Suppl_Table_1-Unnamed_8
Caption: mapped to human orthologs to enhance the functional analysis of gene expression (Table 2, **Supplementary Tables 1**)  Click here for additional data file
Genes (1410): CREBBP, DCAF13, SHBG, PLAC8, FIBIN, GAS7, CCDC40, VEGFA, CYP1A1, PLEKHB2, OSBPL6, ST3GAL1, NIF3L1, SOCS2, CDC16, TOB1, SEC24A, TOP1, BTG2, PPRC1, NEK1, P2RY8, LTB, CCND2, GRK5, CD55, NOS2, TSC22D3, TIPARP, PPP4R1, FOXB1, LAMB2, TUBB4B, UGT1A6, PA2G4, ODC1, GPR18, STXBP1, TIMP2, CASP8, MAK, KIF20A, MOSPD2, IL15RA, MARVELD1, SCIN, UMODL1, SMU1, FAH, DNAJA4, PDPK1, HERPUD1, ETNK1, SIN3A, NDEL1, SDSL, MAT2A, RNF144B, SLC16A8, RHOF, ARHGAP24, APOA2, PIF1, RETREG2, TNFAIP6, USP18, FCGBP, TRIM14, CTPS1, TYRO3, ANGPTL7, ZMYM3, UBE3C, ALAS1, GRTP1, SRRM2, CYRIA, POT1, CCL7, SLC9A3, KRT15, IRF6, CPOX, CLEC17A, SGSH, SPINDOC, SP5, SERPINE2, LARP6, NSF, TMPRSS11B, SUSD3, SNCG, MAFF, C1QTNF2, DDX3X, CD2, ALDH5A1, SPIN1, DUSP22, BRINP3, CSF3, CFTR, FBXW7, GPR141, TAMALIN, GBP3, MOB1B, FYRD1, KANSL2, TRAF3, PZP, BNIP3, BCL6, NSMCE4A, SAA2, CCNL1, PDXP, SPINT2, SLC7A2, MYC, FSTL3, KRTAP9-1, ZNF235, POGLUT3, FAM20C, DPY30, IGFBP6, LPL, TAPT1, ATOX1, ANP32B, CRYAB, UBA1, SLC12A4, MOG, TLR3, BCL3, FRRS1, MAPK6, RAB20, PRB3, C1GALT1, PARP12, DNAJB14, ATP6V0E1, PRMT6, BICDL1, GJA1, PRXL2A, HDAC3, ACOT7, GRM8, TMEM161A, AVP, G3BP1, FASN, CAMK2N2, DR1, NCEH1, CDKN1B, ZNF774, GSTP1, KIF5C, ABCB8, SH3BP4, ZNF568, PSMG2, MATR3, ST6GALNAC6, MLH3, MMP9, SLC35A1, ETS2, FIP1L1, RBM25, EPB41L2, VPS33A, ERLIN2, GATAD1, STAC3, C8B, IL2RG, TCAP, PIEZO2, ACOX3, TAP2, SERPINB6, PEF1, MAP1LC3B, TCF20, PIM3, SERPINE1, AEN, COL11A1, SWAP70, STIP1, SLC25A33, RPP30, ACOX1, DUSP5, CRIP3, SRGAP3, MLKL, TRABD, TAPBP, ITM2C, CCN2, ATP1B1, WEE1, RGS21, ABCF2, TRMT10A, SLC25A17, PAPSS2, TWIST2, DDIT4L, PDZD11, SHOX, CD40, SLC39A7, UQCRFS1, ANP32E, MRPS7, UBAP1, DNA2, ANTXR2, TRIM63, EPHA2, CNFN, SLC2A1, NPM1, ARMC7, HSPA13, ACBD3, COL28A1, ALCAM, DENND3, CEP295, H1-10, PRELID3B, TPX2, FABP1, ANKRD10, TONSL, OARD1, GPA33, WNT11, HOXA7, CSRP3, LRRC49, BBOX1, BHMT, CIMAP1A, CRY1, EIF4A1, WBP1, CLIC4, SOCS1, HSPD1, CYTH4, IL21R, PBLD, CAPN10, TECR, PEX10, MTHFD2, CPNE2, ETF1, ANXA13, RASEF, ANAPC15, AXIN2, ABR, BAG4, CZIB, AGO3, TTC9C, MYCL, PAX1, CXCL12, MAIP1, NSRP1, EIF4A2, BTN2A1, RNF10, IQSEC1, SYTL2, TRAF5, ACSL6, EIF1, ANAPC5, CORO1C, PROM2, APEX1, FOXL2, NSG1, MMP13, GPM6B, MAP1B, MLLT1, F13B, TMEM68, CD274, RGS14, HACE1, LYVE1, JUNB, MGST1, FOSL2, ANGPTL2, RTL9, LMOD3, MFSD2A, DLX1, FXYD6, RHCG, IPMK, GPS1, KPNA2, TUBB3, GUSB, PMP22, CEP250, IL1RAPL1, PLEK2, PRKD3, PDLIM1, DENND2D, MIOS, LPXN, TBX3, ANAPC16, ZNF471, TSLIG1, STEAP3, ZNF771, HSP90AA1, PODXL, HADHA, CFAP20, LTB4R, FADS2, ASB14, YAF2, TRIM69, NT5C1B, EHD4, FAU, IL6R, MUC7, PRR27, AKR1B1, ZFAND3, DDX4, LCMT1, RSL1D1, IRF1, CCND1, ZFP36L2, NRG4, ENDOD1, PSPH, COLEC12, TNK2, UCK2, TUSC2, BMS1, SEMA3D, MUC21, PNKP, IL4, COX6B1, DLL3, PNPLA4, CA2, TAX1BP3, FAHD1, FKBP1A, DEPDC5, ABHD17B, HNRNPK, PEA15, NUDT18, SULT1C4, PPP1R3C, CYP27A1, IPO7, PTPRF, KRTAP12-2, ZNF211, CASP9, NACA, MOGAT2, C6orf136, NLRX1, HMGB3, NT5C3A, LSM14B, PERM1, MPST, HSPA4, CXCL8, DEF6, ABHD2, HSPA9, CCL14, RAB11A, SOCS3, MARCKSL1, CHTOP, AGR3, FUCA2, ERMAP, NIPAL1, NID1, AMFR, TXNRD1, HSP90AB1, IL1B, TOP2A, RYR1, TBX15, ELL, GRP, FAXDC2, NFE2L1, MORN3, NEURL1B, GINM1, C7, PNN, PPP2CA, HUS1, ITPK1, TM9SF2, TF, NKX3-1, ACY3, IFITM3, IMPDH1, DGAT1, RBL2, PPDPF, DCTPP1, PC, ZKSCAN1, RAD21, TPD52L1, DYNLL2, ZNF180, DTX3, LARP1, WDR43, RDH12, ORC4, GTPBP2, TMEM179, GLUL, ABCB4, PTS, MANF, SNAP47, POF1B, SEC61A1, MGAT3, KLF6, CHAC1, FOXP3, DPT, TMEM163, TMPRSS13, EIF4A3, THBS2, CLDN7, ANGPT2, METRNL, ITGA6, PITPNA, VPS26B, TMEM218, PNP, CXCR2, PTK2B, SNX24, COG4, C7orf57, CCDC3, ZNF185, DYNC1I1, F5, PTGDR2, NUDT8, GPX2, IL10RB, RNF146, SCAMP2, INO80E, RGS1, KRT16, ZNF135, CRIP2, SHH, GYG1, PPARD, ABL1, LHX8, ZNF205, MPEG1, MED26, C1orf174, CACNG1, PLA2G12A, TAGLN2, TRIM54, CD248, MIA3, APOA4, PFN2, ERRFI1, HCAR2, CTNNBIP1, CUZD1, SNU13, FGFR2, CASP10, DVL2, COTL1, SEC61G, NHERF1, MED24, TMBIM6, GNB2, HRNR, MCM4, MORF4L1, ZSWIM6, CSF3R, MFSD6L, RSPH6A, UBE3A, POLR3D, PRG4, NCDN, SAT1, TAB3, TPI1, PHLDA2, RDH5, KIAA1191, OGFR, STXBP2, SAXO4, C4BPA, BMP4, ST6GALNAC1, HPD, BNIP3L, SLC20A1, ZHX2, NRN1, AKIRIN1, CIRBP, C1QTNF3, PTBP1, LIPG, ZPR1, TMIGD2, PENK, MBD3, RASGEF1B, PPHLN1, TMED10, CXCR1, PCGF6, RAB4A, ACSBG2, NIP7, H2AC12, SOCS7, RPRD1B, HES1, CCDC186, LPAR6, SUPT6H, USP2, WDPCP, PIK3R5, BTBD3, GCNT7, ESRRG, CRYZ, EIF1AX, PLK3, LCK, AQP4, ALDOA, IRF2, ZNF462, CD99, CLDN1, HOXD3, MCM10, P2RX5, R3HDM2, TRPV6, FITM2, ZFP36L1, TNFSF10, TSKU, HSBP1, TNFRSF6B, CLPX, EHMT2, ACTC1, HECA, CD22, VPS37B, VPS8, ELF2, PDZD8, MSX1, FBXL15, ATP2A1, GADD45B, DUSP2, TRIM13, INAVA, RNH1, FAM117B, HMGCR, CLK4, PCDHA7, ADGRF1, PSMB9, ZP3, CD1C, CXCR4, MUC5B, EEF1E1, CDK2AP2, HNRNPL, IFI44, ABCF3, FOSB, MBD2, TLR5, TENT4B, RPN2, WDR20, ENKUR, SERPINA1, ACADL, NUB1, CHN2, PCF11, CRYGB, CH25H, PRSS27, MCM6, FBXL3, SEPTIN8, MYOM1, UTP25, CLASP1, IL1R2, CDO1, SSH2, ATP5F1A, DDIT4, BORCS8, BAZ2A, CAMP, MTF1, SRI, PTGIS, CHCHD4, MCL1, ARL2BP, CYP2F1, PPP1R9A, MTAP, HAMP, FAM219B, RAB7A, DCN, LEPR, HOXB13, TRIM28, PDHA1, GMPPA, HPX, IRGC, ENPP4, HEBP2, FGL2, PDIA4, KRT8, NHS, SRF, EPDR1, FAM107B, PLPP1, DNAJC17, ARHGEF16, MN1, LIMA1, GALNT18, ZNF140, FRK, PRDX2, EPS8L2, SIK2, SRSF7, PHGDH, POLR2A, CRISPLD2, SH3GL3, CA8, SMO, PRPF6, RC3H2, TRIM39, MRTFA, FAM204A, SLC2A4, CNTN1, DUSP18, MAP4K4, GTF2B, ADCYAP1, GPR157, YWHAZ, BRD7, SMIM11, ZWINT, IFI44L, ARL9, NLRP1, HMGCS1, B3GALT2, VIPR2, RMP64, TRIM25, PLEKHG5, RHBG, RACK1, MMP3, SINHCAF, HNRNPA0, AGGF1, SUOX, ADAM19, ANXA1, ARHGAP45, ZNF644, FBLIM1, THAP12, UBTD1, CDC42EP5, GOLM2, DNAL4, LANCL1, ARL15, RBM4, RBM39, ZBTB1, KIRREL3, TRIM16, EIF1B, BET1L, CSF2RB, SPACA4, CHPF2, OSBPL10, BMI1, AHR, ZNF436, THOC1, PRKCH, ARF1, LYPLA2, VIP, ANKRD9, TMEM221, NFKBIA, TMEM120B, EGLN3, CANT1, HMOX1, TNC, APOO, HSF1, TRIM23, ELP1, NAPG, HDDC3, LRRC8C, LRMDA, PRSS23, RPLP0, KCTD5, RGS16, TAP1, CSNK1E, RHOB, CIDEC, LRRC58, RAD1, BBS5, SPINK2, REXO1, C9orf72, TGM2, HSPA4L, COQ10B, LEAP2, TBCCD1, TIMP3, SPTBN1, KLF2, GPSM2, RPL3, ADAMTS1, SNAI1, FZD8, F3, PSAP, ATP5MC3, NTPCR, MAFK, RBMX, ATRX, BACC1, CDKN1C, SLC3A2, CERK, SYK, TBCC, ABCG2, ANXA11, RGS5, EVA1B, RPL36, PLIN2, VAV1, LBH, ARL4C, ASL, CXCL10, SLC60A1, GNA13, BLOC1S5, EEF1A1, SPART, YWHAB, CDC34, FOS, ASGR2, HTATSF1, STUB1, RPL36A, RAB1A, COL4A5, DYNC1H1, GNPNAT1, CDC42SE2, RGS12, NUPR1, HLA-C, KALRN, ACVR1B, CTF1, KLF11, IVNS1ABP, TRAF6, IGF1, WDR77, SLC6A6, CTLA4, VKORC1L1, TXNIP, HIF1A, RBM45, TYSND1, ESCO1, GEMIN4, VPS72, SOSTDC1, SLC51A, SMIM13, HNRNPU, MUC2, SPATA13, GTF3C5, GMNN, HSD3B7, EEF2KMT, ATP1A3, NDFIP2, SERBP1, CHID1, CLEC4E, GLI2, ZFC3H1, SH3BGRL3, REEP3, ATP2A2, GABARAPL2, PIK3AP1, NRG1, CCDC78, ATXN2, ELOVL7, R3HDM4, RCC2, CLIC2, MYLK, RSRC2, BCL7B, HNRNPR, EXOC3L2, ZNF770, ACTA1, RBP1, FGG, AFF3, CITED2, NTF4, CENPI, CDV3, ACADS, EEPD1, POLD2, CKB, PEDS1, PPP3R1, PML, TRAF1, DNAJB5, NAALAD2, CERS5, IFRD1, TAF5, CD28, PPP4R3B, MED25, BCL2L14, DHRS4L2, SREBF1, TMPRSS4, SDC4, TNRC6A, SESN1, SPINT1, ABCC4, UQCR10, ZNF22, CCNB1, MDH1, SAMD9L, TM2D2, CCN1, CFAP206, SOX14, ZBTB16, RBP2, SNAP25, DDA1, LSM11, BAG6, UAP1, ATG7, CDCA7, DHRS3, RNF41, DMBT1, C2orf76, HSPB8, RASD1, SPAG6, HECTD1, HSD17B14, NCOR1, PRUNE2, UMOD, IP6K2, MED19, NABP1, TRIM62, SULT6B1, JUND, LGALS1, SERPINB1, THPO, THAP1, CEP78, SRA1, PGLYRP2, RAB9A, TOE1, CTDSP2, CRACR2A, STK17A, RERGL, PPP6R3, GAPDH, OPTN, LEO1, CCNE2, FAM3C, ATP2B1, PPP1R15B, FOXI1, APEH, CISH, RUVBL1, GID4, BTG3, CP, CD83, PDXK, MCM2, CFB, GIN1, MAPK13, PRXL2B, SDS, POPDC3, SMIM12, STN1, MAFB, CRISP3, ETS1, NCBP1, TKTL2, GADL1, BLCAP, PDLIM4, B3GNT5, KRT14, CHMP4B, PABPC1, AHNAK, TACSTD2, TIMM8A, AMPD1, HACL2, MEAF6, SRRM1, GATA3, NCAPD2, ARG2, TMEM167B, SLC25A22, PPM1K, PPP1R3B, USP4, ZFAND5, ADGRL2, NPTX1, PRKRA, GBP1, CASTOR1, TRIO, RNF111, PRMT1, FOXA2, NIPSNAP2, CXCL2, FCRL6, LY75, ST6GALNAC2, HK1, CRK, BTG1, CORO2A, DHRS13, BCKDK, EVA1C, DKC1, NT5C2, PCSK2, CFL2, ABHD10, ADRB1, INPP1, GSN, SEC23B, PGBD4, ARFRP1, FAM13B, KLHL6, GBA3, ATP23, LIAT1, ABRA, ATF7, EGFL7, ARHGAP27, ANXA2, FUCA1, CLEC11A, NOCT, UGDH, TMEM127, FBXO4, INKA1, TBP, PHETA1, ARPC5L, IL1RAPL2, CD68, GGA1, POLE2, DNMT3A, LALBA, HINT3, GIMAP6, MEF2A, SGK1, MRPL57, HEXIM1, PFKFB3, GADD45A, ADGRE3, PKNOX1, GDA, PCDHGC4, CCNA2, COX8A, COXFA4L2, FERMT1, PYGM, MIEN1, TIMM44, CCN4, TAL1, DLG1, TRIM47, GGPS1, OGFOD3, CR1, RAB14, GOLT1B, PEX1, BACE2, CKM, VGLL4, SLC38A2, RAC2, RRP12, NBN, NCAPG, MCM5, GBA2, MTUS1, SPATA31H1, ITGB1, CNN2, CCR9, RAP2B, ZNF628, SOS1, HRAS, MX1, ATF3, TG, FABP6, ARMH1, UBAC2, C15orf61, LAMP2, CAT, PLCXD1, IRF2BP1, GAS2, IFITM5, LONP2, MOCS1, TRPC1, CCNJ, MYL6, CHIA, COL12A1, MUC16, CFAP119, STOML2, RRM2, SLC5A3, PUS7, GTF2H2, MTMR6, KDM5C, MTRR, CASP3, ARRDC2, STK35, IFIT5, RASL11B, CEBPB, TCAIM, SLC26A5, ELAC1, SFT2D2, CMKLR1, LITAF, SKA2, TUBA1B, CHD1, RBBP6, TBL1XR1, TGM1, SENP6, PRKD2, SOX9, AGMAT, CES1, SOX2, ARRDC3, SMTN, CD46, ZMIZ2, RPS17, HSCB, AP5B1, F2RL1, CSTB, PRPF4, CTSO, H1-0, TPM3, UBE2B, SULT1C3, ANKRD28, BDNF, PMCH, IPCEF1, PPA1, SETDB2, LSM2, LAMC1, SRPRB, WDR76, MBL2, AAR2, CYP2J2, PDCD6, CHST15, SLC71A1, TNFRSF9, BHLHE22, SMAP1, EMILIN2, TST, ADAM23, SMAD3, ARPC1A, IER2, PRPS1, MTTP, TTC8, SSH1, LBP, UCHL5, TMEM59, AIFM2, IL20RA, SLC66A1, ASPM, LRRN4, ADM, EXOSC1, PRMT9, CABIN1, EFHD2, TBCB, TOMM20, NAAA, THBS1, LDB3, ALDH18A1, SYT12, EIF4G3, FNTA, NSUN5, ZBTB22, CNIH1, TNNT2, MSI2, ZNF577, PHOSPHO1, NT5DC2, AKIRIN2, IER5, IL11, PINK1, INTS4, TLE1, ZNF778, VCP, CEBPD, HACD2, AFMID, ATP1A1, PSMB8, THOC3, TNS4, CD300LF, SYCE2, MMP19, CTBP1, GBGT1, ACTN4, KIFC1, DDX5, S100P, ARL5B, SASH1, IL10, DAAM1, IL16, SLTM, HBB, LAMA3, UTP4, SPCS3, CDA, TSPAN13, COX7C, HP1BP3, ZNF79, PACSIN3, RASSF8, EIF4G1, PTGS2, ATXN7L3, PSMB4, CPT1A, ANKH, GNB1L, ZNF708, ELOVL1, MTOR, SLC39A1, CA12, FLG2, PDE4B, ACKR3, YWHAG, JUP, AMBP, PIGW, TMEM179B, ZG16, AFG3L2, SMYD1, RIPK3, MID1IP1, DTX3L, SUGT1, WDR26, MAT2B, IL12B, ELAPOR2, ERO1A, ETNPPL, TUBA1C, ANAPC7, ADD3, IL12RB1, EMP2, FAM47C, SGMS2, OSGEP, HSF2, TRNAU1AP, NUAK2, PIR, GRAMD1C, BATF, MET, GINS3, MGAT1, ZNF737, RPF2, PDE7A, DAPK3, ABCB11, RNASEK, TSPAN4, MPL, TWF2, RGS2, FARSB, GLIPR2, TBC1D4, PKM, CCL3L3, SNRPB2, CRB3, CCDC82, JUN, GK, PLAC8L1, ULK2, SEC24C, FTH1, CYCS, DPP9

Column: Table_3.xlsx-Suppl_Table_3-Unnamed_6
Caption: and analysed for differential gene expression using the Bioconductor package limma (50) in R v**3**  Click here for additional data file
Genes (577): CD1C, GLIPR2, SAA2, SYTL2, FGL2, PIR, NT5DC2, SLC39A1, RSL1D1, HACE1, GRB2, KRT17, CA2, ACKR3, ABHD10, R3HDM4, TARDBP, RNF182, PRMT1, ESR1, TXNRD1, POU2AF1, INPP1, HPX, RGS14, AHNAK, PNP, GGPS1, DDX3X, CRIP3, LECT2, CKS1B, FUCA1, ELOVL1, FRRS1, FAM13B, EIF1, PARN, IER2, IL11, TXNIP, PLAC8L1, ERMAP, RUVBL1, HMOX1, SLC9A3, HOXD3, ZNF143, MAFF, PRB3, PRELID3B, CTPS1, ID1, GALNT18, NIPAL1, ADGRL2, SEC61A1, EIF1B, SSH1, UBALD1, TMPRSS11B, DAPK3, FAF2, VCAM1, ZFAND3, FNTA, LTB, CASP10, FOXA2, MYC, LAMC1, MANF, GREM1, HRAS, IGFBP6, ZBTB22, CCDC86, CUZD1, RPS20, EMP2, TRAF1, BTG3, MIOS, SERPINB1, STXBP2, GGA3, C3, AKT2, NIF3L1, SCAND3, EGLN3, SLC66A1, IRF2, CSF3R, CLASP1, DBI, ATP2A2, ANXA1, SLC2A13, RAB9A, TIMP2, PEX10, ACSBG2, G3BP1, ABCF2, FBLIM1, FERMT1, ANKH, CTLA4, ETNK1, PDE7A, SEC23B, SPATA13, CCT6A, C1orf174, ABCG2, ANAPC5, SOX3, EIF2S1, SRGAP3, ARHGAP12, CCDC40, H3-3A, YWHAZ, UBE2D2, KLF2, DPP9, GTPBP2, GLS, HSPE1, NYNRIN, MAPK13, GPR18, IFITM3, MIEN1, ERN1, EIF4A3, MYCL, KGD4, ARRDC2, TAGLN2, GNB2, NOS2, CEBPD, CEL, GNPNAT1, IKZF2, DNAJB9, DHRS4L2, ZNF471, RAP2B, MTHFD2, SLC25A22, PTPRF, TGM1, FIP1L1, BBX, SOX2, WDR12, POPDC3, LIAT1, MORN3, RPL36, CAMP, SSH2, IL1RAPL1, PFKFB3, NCEH1, VCP, IDI1, RAB1A, HSPA9, NR2F2, RHCG, NDRG1, HSPD1, CDK2AP2, TRIM69, MEGF6, PERP, IFI44L, TMEM120B, TYRO3, DUSP2, IL12B, SESN1, CAB39, SULT1C4, NOP58, SDS, CD200, IGLL5, CXCL14, PRXL2B, ALDH18A1, TUBB3, ABCF3, MPI, MBD2, RHOF, CLEC4E, EIF4G1, SF3A2, LIPG, CTSO, R3HDM2, INAVA, ZHX1, XPOT, TSC22D3, BCO2, TKTL2, BCKDK, CIDEC, ARL5B, DGAT1, ANGPTL7, PDE4B, RHBG, NDFIP2, LRRN4, FRAT2, GTF2IRD2B, CD22, BCL11A, RGS1, PIP5K1B, CSTB, GCLM, CXCL2, GNL3, PHLDA2, ATP5MC3, RPL8, PTPN11, IFITM5, PPARD, DDX5, HLA-C, C4BPA, EXOSC6, UMOD, PPP3R1, EHMT2, PPRC1, RAD21, SHROOM2, SGK3, ERO1A, AHR, ZBED5, NHS, KRT16, SSB, ARL4A, WDR26, CFAP119, KLF6, CYCS, MMP13, GRM8, DHX57, PAX1, GBP3, ATRX, PRMT6, ALCAM, ABHD17B, THBS1, SERPINB6, ARL4C, EHD3, AKIRIN2, MARCKSL1, CTF1, SAT1, LMO4, FABP6, CHIA, EEF1A1, JUND, CTDSP2, NHERF1, CRYAB, HAMP, HLF, RRP9, JUN, C1QL2, MOG, RPL26, DDR2, PIK3IP1, UCHL5, KIF2C, TRIM14, FOSL2, RASL11B, NPM1, PMCH, RRS1, B3GNT9, GRTP1, CERS5, HOXA11, FMN1, CXCL8, PCDHGC4, SULT1C3, SLC26A5, CH25H, SH3BP4, PTGIS, ODC1, SUPT6H, ADAM19, C5AR1, ATP2A1, MOSPD2, RGS12, ZPR1, DKK4, SDC4, SHOX, YRDC, ABCB4, ADAMTS1, KIAA1191, F3, HEXIM1, ITGA6, FCGBP, MYCBP, FXYD6, OLFM1, ZBTB1, FTH1, ZFYVE9, GADL1, TAP2, BIN2, FGFBP1, RASSF8, RTL1, PPP1R15B, VAV1, ATP1B1, CD55, NOP2, LINGO3, H1-0, TNFRSF6B, IL17A, HSPA4, CASP3, C7orf25, LAMA3, KRTAP12-2, ACSL4, LPAR6, BICDL1, DAAM1, RRP12, F2RL1, FARSB, LONP2, GSN, BRD2, ATP1A3, ATP2B1, TIMP3, VEGFA, IL1B, IL10, ELAC1, SULT6B1, MYOM1, FAM20C, C6orf58, AEN, LARP1, TNXB, NOCT, TOB1, SNU13, ABHD2, FADS2, PSG8, NKX3-1, RBM11, TLR5, AKTIP, MR1, RDH12, IL1RAPL2, CEBPB, KIF16B, EPPK1, FOXL2, CLDN4, UCK2, MAP4K4, LIMA1, NUCKS1, RTL9, BRIX1, PLPP1, AQP4, FZD8, FOS, MRPL12, WDR77, ALAS1, RACK1, SULT2B1, CRYGB, TNFSF10, ARG2, NIFK, TKT, TM9SF2, MCM10, NFE2L1, CCL19, ANGPTL4, TSPAN33, PDK2, SYT12, CHCHD4, CMKLR1, PLA2G12A, TRAF6, SPIN1, LTB4R, APOO, SOX14, ACOX3, STK35, LEPR, PLK3, TACSTD2, RAB11A, GADD45A, IL21R, SCN4A, NEURL1B, SOCS5, SLC20A1, IL1R2, SEC61G, DNAJB5, DDIT4L, LRRC49, IPCEF1, HES6, WDR43, TAPBP, SLC5A3, PTS, COLEC12, MYLK, GYG1, ACY3, PDCD6, MMP9, PLEK2, AGPAT4, IRF6, DKC1, CDC42SE2, HAGH, RGS5, FNBP1L, SLC38A2, RNH1, TBCC, TSKU, SHH, PRPS2, LSM2, SKA2, CXCL10, COX6B1, HOXB3, PRMT9, SLC51A, CLDN1, KPNA2, DPY30, RPL3, UMPS, MOGAT2, TBCK, HSPA8, PDLIM4, HPD, YAF2, ARPC5L, ETS2, CASP8, PDXP, PPDPF, TUBB, GPA33, BMP4, BCL3, RPL7L1, CSNK1E, PCGF6, ZFAND5, RND3, HMGCR, TWIST1, AKR1B1, HOXC13, ELOVL7, PEF1, SLBP, SPATA31H1, TMED10, MAPT, ATG7, CXCR1, SLC30A1, PTGS2, CSF3, BDNF, ATF3, DUSP5, FN1, CCL3L3, GBP1, MMP3, HSP90AB1, YWHAB, THBS2, MAPK6, RAB31, CXCR2, HEATR1, JUNB, FGG, CR1, PGLYRP2, GIMAP7, BACE2, EIF4E, CDV3, BHLHE22, IFNA2, UBTD1, THOC1, CRISP3, CDA, GBGT1, GEMIN4, CYP7A1, HNRNPK, HSP90AA1, ANXA11, CFAP20, KIF20B, MAFK, RPF2, PLIN2, TIMM44, SMTN, PRKCH, ST3GAL1, DENND5B, TPM3, GRK5, HMGCS1, P2RX5, PEX1, THAP1, ENTPD4

Column: Table_3.xlsx-Suppl_Table_3-Unnamed_8
Caption: and analysed for differential gene expression using the Bioconductor package limma (50) in R v**3**  Click here for additional data file
Genes (558): RNH1, SULT2B1, GRK5, IPCEF1, DBI, ARL5B, KLF6, LIPG, SLC2A13, ANAPC5, CRYAB, C7orf25, KLF2, IL1R2, CD1C, MAFK, SLC38A2, SYTL2, GNL3, ID1, LONP2, MYCBP, TKT, HRAS, HLF, TPM3, ZFAND5, SPATA13, MAPK6, COLEC12, NKX3-1, TYRO3, CD22, GBP3, GREM1, GALNT18, PDCD6, TMED10, SAA2, AKTIP, CTF1, HNRNPK, NYNRIN, ANKH, FN1, SESN1, SSH2, PLEK2, DDIT4L, WDR43, RHCG, STXBP2, ZFYVE9, SLC39A1, PIK3IP1, ADAM19, UBE2D2, OLFM1, CSF3, ARL4C, ERO1A, PEF1, ACSL4, DNAJB5, PPDPF, BCL3, DHRS4L2, CXCL2, TRIM69, CTPS1, ABHD10, FZD8, ATG7, TNFSF10, INAVA, ATF3, AQP4, LMO4, EHMT2, MAFF, KGD4, NFE2L1, LSM2, CXCL10, HOXB3, PCGF6, RGS14, ARG2, ALDH18A1, HOXA11, FCGBP, ODC1, C6orf58, PDLIM4, SOX2, RPL26, MBD2, BHLHE22, BDNF, IL1RAPL2, UCHL5, DGAT1, SDC4, DPP9, PAX1, GPR18, BCO2, IL21R, PPRC1, HPX, C1orf174, CCDC40, CEL, EPPK1, NUCKS1, FBLIM1, DDR2, CA2, SUPT6H, TRAF6, PTS, ANGPTL7, PGLYRP2, HSPA8, RPL7L1, IFNA2, SLC66A1, PRPS2, TARDBP, MAPK13, IL1RAPL1, CASP3, RPL3, DUSP5, WDR26, NDRG1, GLS, HOXD3, ARHGAP12, CLDN1, MORN3, LRRC49, PHLDA2, HAMP, LIMA1, TUBB3, SSH1, BRD2, PDXP, AKIRIN2, PEX10, RAP2B, RAB31, HLA-C, NOS2, IL11, MOGAT2, ABHD17B, ZPR1, TBCK, PRKCH, HES6, ABCG2, ACKR3, NT5DC2, PDE4B, APOO, HEXIM1, PERP, HEATR1, MYOM1, RGS5, DDX3X, GRB2, C5AR1, GIMAP7, VAV1, PRMT1, MRPL12, TMEM120B, CTLA4, P2RX5, RRP9, GEMIN4, ATP5MC3, RUVBL1, WDR12, ABCF3, MYCL, SHOX, RBM11, CHIA, CD200, GLIPR2, RHOF, CYP7A1, TSKU, ETNK1, CSTB, CLDN4, BTG3, NIFK, ANGPTL4, TWIST1, BMP4, HACE1, BACE2, KIF20B, PRXL2B, LIAT1, CERS5, INPP1, ARPC5L, PTGIS, MMP13, MEGF6, ATP2B1, ESR1, CAB39, AHNAK, SH3BP4, VEGFA, SLC51A, HSPA9, IFITM3, RGS12, TSC22D3, SLC9A3, SLC20A1, TMPRSS11B, CLASP1, PSG8, DUSP2, IL10, GTPBP2, SAT1, RND3, PLPP1, ZFAND3, IRF2, YWHAB, ATP2A1, KIAA1191, TNXB, PNP, MAP4K4, NOCT, DAAM1, RHBG, CDK2AP2, ZNF471, POU2AF1, FOXL2, ST3GAL1, MPI, IGFBP6, EIF4A3, KRT16, FGL2, PTPN11, BICDL1, GYG1, CDA, GBP1, MCM10, SNU13, CUZD1, SLC5A3, SLC26A5, EXOSC6, MYC, ETS2, PIR, TAGLN2, LPAR6, LARP1, VCAM1, LTB, SULT1C3, CTSO, CIDEC, FRAT2, MYLK, MIEN1, C1QL2, SLC25A22, JUNB, CD55, ATRX, PLK3, ADGRL2, FABP6, STK35, GCLM, IRF6, NOP2, PRELID3B, IL12B, UBALD1, CRIP3, YAF2, F2RL1, DDX5, HMGCR, SLBP, IL1B, RPF2, TNFRSF6B, PPP1R15B, EIF2S1, PLA2G12A, ELOVL7, FNBP1L, ELAC1, SEC61A1, TAP2, TM9SF2, FARSB, TIMP2, CXCR2, CASP8, NHS, PCDHGC4, ARRDC2, LAMC1, SPIN1, GSN, BIN2, CFAP119, FAM20C, PEX1, RAB1A, TLR5, THBS1, FGFBP1, AHR, DENND5B, GPA33, UCK2, TRIM14, KPNA2, C4BPA, FNTA, WDR77, EEF1A1, YWHAZ, PRMT9, CDC42SE2, RPL8, NOP58, HPD, NCEH1, BBX, UMPS, TKTL2, BCKDK, TBCC, SEC61G, NHERF1, CCL3L3, HAGH, XPOT, AEN, MOG, BRIX1, FUCA1, CCL19, LECT2, TOB1, EMP2, MMP9, NDFIP2, PPARD, TIMM44, RSL1D1, FAF2, MMP3, SRGAP3, TIMP3, CRISP3, ACY3, ANXA1, IDI1, ACSBG2, SERPINB6, FOXA2, DKC1, IFI44L, LEPR, PFKFB3, GRM8, COX6B1, RNF182, THOC1, NEURL1B, TAPBP, TXNIP, TGM1, SOX3, SLC30A1, CKS1B, EHD3, LRRN4, CXCR1, GBGT1, NPM1, SMTN, CFAP20, MANF, RGS1, RAB9A, AKT2, EGLN3, CEBPD, NIF3L1, DAPK3, MTHFD2, IKZF2, FMN1, TSPAN33, RAD21, SOCS5, ERMAP, HSPA4, ARL4A, GADD45A, ABCB4, JUND, FAM13B, CMKLR1, KIF16B, HSP90AB1, CLEC4E, MOSPD2, ADAMTS1, KRT17, FADS2, SOX14, HSPD1, EIF4E, PDK2, F3, BCL11A, LTB4R, LAMA3, CDV3, PTGS2, POPDC3, PMCH, R3HDM4, JUN, CAMP, ITGA6, GRTP1, GGA3, CH25H, ACOX3, KRTAP12-2, PTPRF, MAPT, RASL11B, IER2, RPS20, CASP10, CSF3R, NIPAL1, UBTD1, RPL36, ERN1, ATP1B1, SERPINB1, PIP5K1B, HMOX1, PPP3R1, FOSL2, ATP2A2, EIF4G1, DHX57, TXNRD1, MIOS, SDS, ENTPD4, PRB3, CR1, CXCL8, FTH1, GGPS1, MARCKSL1, RTL9, ABHD2, SHROOM2, SF3A2, FRRS1, PLAC8L1, CCT6A, TRAF1, EIF1B, FIP1L1, KIF2C, ZBTB22, CTDSP2, HMGCS1, THBS2, RRP12, SHH, FXYD6, HSPE1, HSP90AA1, GADL1, FGG, ATP1A3, ABCF2, SKA2, DPY30, DKK4, RRS1, CSNK1E, TACSTD2, DNAJB9, RACK1, SYT12, R3HDM2, ZHX1, IL17A, H1-0, RDH12, PARN, CEBPB, RASSF8, ALAS1, SSB, SULT6B1, PLIN2, ZNF143, PRMT6, AGPAT4, CXCL14, CCDC86, EIF1, IFITM5, YRDC, ALCAM, GNPNAT1, FOS, AKR1B1, PDE7A, GNB2, THAP1, SEC23B, ANXA11, CHCHD4, G3BP1, RAB11A, ELOVL1, CYCS, ZBTB1, UMOD, FERMT1

Column: fimmu-12-794593.nxml--Gene_HGNC_symbol_and_name
Genes (10): ABCG2, MIOS, CSF3, ADAMTS1, RAD21, FOSL2, GTPBP2, DHRS4L2, CCDC40, CXCL2
